Gene lists read by software from the paper's tables and supplementary files (Rummagene). Names were converted to human gene symbols, whatever the organism studied; row order is not kept.

Genes (6): ACTA2 TAGLN KRT10 IL1B HBB KRT1
Column: media-1.docx-3-Smooth_Muscle_Cells

Genes (7): CFD KRT5 CD163 GZMB IRF8 KRT14 DCN
Column: media-1.docx-3-Fibroblasts

Genes (6): CDH19 CD3D ACKR1 MLANA CCL5 GZMB
Column: media-1.docx-3-Melanocytes_Schwann

Genes (6): CD3D CD79A CCL5 MS4A1 DCD MZB1
Column: media-1.docx-3-B-lymphocytes

Genes (5): CCL21 FCGR3A CD14 TPSAB1 S100A9
Column: media-1.docx-3-CD14_Monocytes

Paper: PMC12642580
